Source: Rummagene, which extracts columns of genes from supplementary tables. Genes are given as human symbols even where the study used another organism, and not in the table's order.

Genes (8): ACTB, CCN3, DKK1, GXYLT2, MFGE8, MYC, TINAGL1, WNT3A
Column: mmc1.docx-1-Name

Genes (11): B3GALT5, CHST5, EXTL1, FUT3, FUT6, GCNT3, GXYLT2, HAS1, MGAT5B, ST6GAL2, ST6GALNAC1
Column: mmc1.docx-3-Gene_Symbol

Paper: PMC12765262
